Paper: PMC12144140
Gene lists read by software from the paper's tables and supplementary files (Rummagene). Names were converted to human gene symbols, whatever the organism studied; row order is not kept.

Column: 41598_2025_5143_MOESM1_ESM.docx-1-Unnamed_0
Genes (5): BRD2 PLOD1 PRL SLC10A4 TBXT
